Paper: PMC12248724
Source: Rummagene, which extracts columns of genes from supplementary tables. Genes are given as human symbols even where the study used another organism, and not in the table's order.

Column: animals-15-01826.nxml-Table_2-Gene
Genes (12): ABCB11, CYP27A1, CYP7A1, FGF19, GCG, GPBAR1, IL6, NR1H4, SLC10A1, SLCO1A2, SULT2A1, TJP1
